Paper: PMC7887323
Gene lists read by software from the paper's tables and supplementary files (Rummagene). Names were converted to human gene symbols, whatever the organism studied; row order is not kept.

Column: fgene-12-580190.nxml--Unnamed_0
Caption: 18 in the blue module (Figure 4F). These 20 hub mRNAs are listed in **Table 3**  Common hub mRNAs of WGCNA and PPI analysis in the yellow and blue modulesADCY6FSTL3ADCY1CASRCCKARCFTRCRHENAMGLP1RGLRA1GPR55GPRC6AHCRTR2HTR5AKRT2LCE1ETAAR1TAS2R3TAS2R41VSTM2B
Genes (20): GLP1R, GLRA1, GPR55, ADCY6, KRT2, ENAM, TAAR1, TAS2R41, TAS2R3, ADCY1, VSTM2B, HTR5A, GPRC6A, FSTL3, CCKAR, HCRTR2, LCE1E, CFTR, CASR, CRH
